Paper: PMC4681992
Gene lists read by software from the paper's tables and supplementary files (Rummagene). Names were converted to human gene symbols, whatever the organism studied; row order is not kept.

Column: supp_btv529_Supplementary_Tables.xlsx-Table_S1-AANAT
Caption: Supplementary Data
Genes (741): SCRIB, CASKIN2, MOGAT3, MRPL12, NDUFS8, UBALD2, ARHGAP39, BAIAP2L2, KIF19, MUC17, CPA4, IGHMBP2, MYO15B, BCHE, KLLN, NDRG1, DPYS, ARFGEF2, KLHDC10, BHLHE41, BLCAP, MED21, SPACDR, ZNF746, OTOP2, PPFIA1, GP1BB, LRP12, ZC3HC1, ACHE, SLC25A10, BMAL2, IFNA8, EEF1D, LRCH4, CTNNBL1, THEM6, APPBP2, FASN, LLGL2, ABCF2, TNFRSF11B, SIRT7, EPPK1, SCRT1, GRIN2C, OTULINL, FAM135B, SLC45A4, DNAAF11, NYAP1, ADCK5, TEN1, RASSF8, MRPS7, PRPSAP1, FAR2, LYPD2, ZNF16, P4HB, EOGT, GPRC5C, PLEC, IFT22, ENGASE, SMG8, UFSP1, SH2B2, MIF4GD, TRIM37, RPN2, BCAS4, RHPN1, PPIAL4G, GRHL2, NBN, C1QTNF1, HSD3B2, PREX1, CDKN2B, FOCAD, SERPINE1, PPP1R35, STK38L, NDUFAF8, TATDN1, TSPY4, CDC42EP4, RSPO2, EFR3A, TMUB1, FASTK, SPATC1, PSCA, ETFRF1, EIF4A3, EMC2, SSMEM1, UBE2V1, TMC6, CSNK1E, CCND1, RPS6KB1, AARD, NAPRT, PUDP, CTTN, IRAG2, CERS3, CPA1, NBPF9, CHSY1, CYTH1, ADAMTS17, GAA, C22orf23, FIS1, TSNARE1, MAFG, IFNA2, MTSS1, SLC16A3, NECAB1, VGLL3, LMOD3, OTULIN, SUMO2, THAP7, ABCB8, LRP5, SNAI1, PTK2, CYRIB, ALDH3B1, RPL8, CSMD3, GALR2, PVRIG, DNAI7, TSC22D4, CPT1A, ARC, FAAP100, CATSPERQ, PDE4DIP, LGALS3BP, TRIB1, IFNB1, SOX10, SACK1A, SMCO2, TAF2, RNF114, GIMAP1, TIMP2, SLC39A11, ANXA13, TNRC6C, SRC, FADD, DSCC1, C12orf71, ZHX1, WDR97, ZC3H3, MROH5, GIMAP6, STRIP2, TMEM209, CHMP6, FBXO24, CRKL, ZDHHC8, SLC52A2, PDE6G, PRICKLE2, FRMD4B, GIGYF1, ATAD2, KCNB1, MED30, PRSS1, NCALD, NRF1, MYEOV, OR4F15, ZNF74, WASHC5, CADPS, TYW2, PVALEF, COMT, PPFIBP1, GCGR, ZFAT, KRABD3, TRIM47, CD300LD, MEST, EIF3E, PTEN, ZNF7, NCAPG2, GDPD1, COL22A1, ADCY8, NOTUM, WARS2, FDXR, RNFT1, PLOD3, ANO1, SLC38A12, TMEM71, METTL23, TMEM74, GIMAP8, NNAT, ZFP64, ARL6IP5, NT5C, KLHL38, KMT5B, ALDH3B2, ITGB4, MOCS1, EXOC7, HAS2, TMEM176B, RARRES2, OXR1, PILRA, SDK2, TG, AFMID, KLF14, MRPL13, FAM91A1, TSPY3, MOSPD3, GRB2, GOLIM4, CCDC40, MRGPRF, TTYH2, LAMTOR4, EVPL, SNTN, MAL2, LY6D, SMIM5, KCNV1, DUS1L, TRMT2A, BOP1, KHDRBS3, HSF1, GNB2, IFNA14, MED15, DAAM2, PPP6R3, IFNA16, MOCS3, ST6GALNAC1, RNF157, SAP30BP, TBL1XR1, IFNA6, ENY2, TSEN54, CHKA, TRIO, CPSF4L, PCYT2, JMJD6, GPR20, GLI4, LRRK1, ZNF3, SLC7A4, ZSCAN21, NAT16, TONSL, ZNF250, UTP23, ZFAND3, SLC30A8, SRY, PICK1, CD300LB, KCNH2, NOS3, C3orf49, RIMBP3, RAD21, SLC12A9, ZFY, ACTL6B, TRHR, DERL1, BCAT1, ADNP, PPP1R16A, HEATR6, TUBD1, OTOP3, SKA2, C11orf24, TAFA4, COPG2, SELENOS, SPHK1, SNX31, SLURP1, MRGPRD, CNPY4, PTP4A3, SPDYE6, SRP68, PARD6B, FGF4, ENPP2, ANGPT1, DGAT1, SLC39A4, FER1L6, DNAH17, ALDH1A3, MRPL58, CLTC, AIFM3, POLR2F, PTPRG, PRR11, TGIF2LY, DHX40, GAL3ST4, CHCT1, DCSTAMP, SQLE, DPM1, DGCR8, C8orf82, VGF, TARP, DGCR6L, MROH6, OVCH1, RBL1, ITPR2, KIFC2, UBE2O, MANBAL, CCDC166, ANAPC11, ADAMTS9, ASPSCR1, ARMC7, HID1, ZNF696, TSPY1, TBC1D31, NRBP2, CLDN15, EXOSC4, AGO2, LZTR1, DMRTA1, JPT1, LOC728743, TOP1, STAG3, COLEC10, LRRC45, BTBD9, OR4S2, TMTC1, TMEM94, VCF1, H3-3B, SYNGR2, PLA2G6, CHPF2, ZNF34, TMF1, ZFP41, SLC16A8, SNAP29, SEC22B, TESMIN, TARS3, STS, HAO2, CDK3, RTL10, TRAPPC9, CD300E, SPDYE3, GALK1, THOC7, SLC4A2, AGFG2, SLA, USP36, EIF3H, GGA3, GSDMD, TMEM64, CA4, PABPC1, MTBP, TM7SF3, SPATA2, GIMAP5, ELAVL2, MXRA7, MECOM, TFR2, PILRB, MROH8, SRRT, ZNF862, LINS1, TMEM130, COG1, PCSK6, ARHGDIA, MAPK15, ERGIC2, NPB, TEPSIN, SGSH, CBX2, LRATD2, ZNF777, SEC14L1, SLN, PI4KA, ZNHIT1, SYNPR, MAF1, BMP7, SHARPIN, PEDS1, GBX1, FOXJ1, SCX, CYP11B1, GML, IFNW1, GNB1L, ZNF707, PRSS2, EXT1, SLC35F2, SALL4, KCNQ3, SSTR2, COPS6, POP7, CHRAC1, SAP25, FBXL6, TK1, TMEM235, ATXN7, MTNAP1, LMNTD1, DCXR, RFNG, ATP6V0E2, TMEM184B, SLC33A2, CANT1, ACTR3C, KLHL9, NDUFB9, GPAA1, IFNA17, LTO1, PGS1, PSMD6, DTWD1, TAF6, MGAT5B, MTAP, SLC26A11, SNRPA1, CPA5, GPIHBP1, CD300LF, SYBU, KCNG1, UNK, ZFPM2, KCNK9, PKHD1L1, MEPCE, PRCD, CUX1, SOCS3, FGFR1OP2, SERPIND1, TBX1, TSPAN10, ASIC3, SCARF2, ZNF775, PCOLCE, CPSF1, DECR1, GAL, CD300A, COL14A1, TRIM56, SAV1, RNF213, ZNF706, UNC93B1, SHANK2, CDKN2A, MAFF, ZFTRAF1, FBF1, SSPN, ZNF251, PYCR3, GPS1, CEP15, UNC13D, NTAQ1, SOX5, RPL38, SLC25A19, C8orf76, TCIRG1, PPM1E, BAIAP2, ZNF572, TRAPPC14, ZCWPW1, EPHB4, OSGIN2, ZNF623, ZNF212, MITF, LMTK1, TSGA13, HGS, SLC38A10, TIGD5, ST6GALNAC2, REP15, NPTX1, RAB39A, MRPL38, IZUMO3, TRIP6, VPS28, ATG9B, RPS4Y1, MROH1, MYADML2, AGAP3, PTHLH, RANBP1, UBE2H, RECQL4, POU5F1B, ACTG1, ZNF517, ASAP1, KCTD2, MRPL21, GIMAP1-GIMAP5, ST3GAL1, TSPY2, OR4F6, LY6K, RECQL5, TRIM65, RPTOR, SRSF2, LYNX1, TANGO2, PYCR1, LPIN2, TM2D3, MUC12, OC90, SLC9A8, CYGB, AP4M1, CYP11B2, OR4P4, SLITRK3, PASD1, PFDN4, USH1G, CBX4, TRRAP, SLC16A5, IFNA21, ASB7, HHLA1, ASB10, P2RX6, SNTB1, PTRH2, COL26A1, TRPS1, CCDC57, BTBD17, CCN4, MCRIP1, TOP1MT, LY6H, CD300C, RHBDF2, ZNF467, ZDHHC11, TMEM176A, BIRC5, SI, RAD51C, NUDCD1, ATP5PD, PPP1R27, GIMAP7, KLHL22, RBFOX3, DEPTOR, ENPP7, TXNRD2, ACOX1, NFATC2, CARD14, ELMOD1, UBA3, CDKN2C, PUF60, ARL16, ESYT2, ABRA, KRAS, TPCN2, MBLAC1, ALG10B, IFNA4, WBP2, CYC1, GRINA, ADGRB1, SACK1H, CALB1, JRK, QRICH2, SAMD12, INTS13, RIPK2, LRRC24, TBC1D16, CDR2L, RUMY4, SMKR1, TMEM191B, IFNA13, FADS6, B4GALT5, PTGIS, ZAN, AP1S1, EBAG9, NPLOC4, OPLAH, USP32, EPO, ALYREF, LRRC14, TMEM65, ANKH, HGH1, GPC2, CPA2, SMURF1, ENDOV, CDK5, NUP85, VMP1, MYC, CCDC137, IFNA10, ERLN, ZHX2, DENND3, RTN4R, PSKH2, PARP10, ZACN, CBX8, GFUS, CYP24A1, PEDS1-UBE2V1, PHF20L1, HACD4, YWHAZ, IL40, IFNE, MCM7, TMC8, YPEL2, ZNF783, BAHCC1, ATP9A, NSMCE2, TBX15, RNF139, MAFA, GSDMC, SMARCD3, RAC3, LY6E, ARVCF, IFNA5, CEP41, NAT9, REPIN1, PCDH11Y, RAB37, LRRC61, EMILIN2, GPR142, FGF3, FSCN2, ALKBH8, TSPY8, GIMAP2, MFSD11, C8orf33, SOX9

Column: supp_btv529_Supplementary_Tables.xlsx-Table_S2-Tumour_suppressors
Caption: Supplementary Data
Genes (100): CDC73, ARID1A, EZH2, TGFB1, TUSC1, TSC1, TUSC3, F8, ATM, MDM2, SMAD4, CDK12, MLH1, PIK3R1, GATA3, STK11, TET2, CYLD, CD58, JAK1, ACVR2A, IRF6, ADAMTS18, TTK, DNMT3A, ASXL1, ING4, FBXW7, PBRM1, ATRX, SI, NUP98, NF2, EP300, ABL2, BCOR, MYH2, TEK, TP53, VHLL, APC, E2F3, CTNNA1, PAX5, SETD2, TNFAIP3, TSC2, DNM2, WNK2, PHOX2B, LIG3, RUNX1, NOTCH1, TAF1L, PRDM1, MSH6, RB1, MAST4, MGA, CREBBP, BRCA2, FUBP1, UBR4, DCC, NF1, GATA1, B2M, SMARCB1, BIRC6, ROBO1, WT1, E2F1, AMER1, NOTCH2, SOCS1, MYCBP2, CEBPA, CDKN2A, SMARCA4, CDH1, BRCA1, CDKN2C, KDM6A, STAG2, PTCH1, MAP2K4, KDM5C, HNF1A, MSH2, CIC, NOTCH3, VHL, NKX3-1, TGFBR2, MEN1, NPM1, BAP1, PTEN, KMT2C, E2F2

Column: supp_btv529_Supplementary_Tables.xlsx-Table_S2-Oncogenes
Caption: Supplementary Data
Genes (84): PIM1, MYB, BCL3, MDM2, MAML2, FEV, NFKB2, DDB2, NCOA4, RET, MAFB, DDX6, ETV4, ROS1, MECOM, FGFR2, SMO, USP6, EWSR1, KRAS, MPL, AKT1, HRAS, DEK, MET, CBLC, IRF4, CTNNB1, TPR, BCL6, PTPN11, AKT2, LCK, MYC, TET2, CBLB, HMGA2, KMT2A, ERBB2, ATF1, DDIT3, ELK4, JUN, CCND2, PLAG1, RAF1, NUP214, PDGFB, BRAF, EGFR, MYCL, TCL1A, TCF3, GOLGA5, ABL1, HMGA1, NTRK1, TLX1, MAF, CARD11, FUS, REL, LMO2, CDX2, PIK3CA, FGFR1, CEP43, SS18, TFG, BCL2, NRAS, ETV6, CCND1, PPARG, BCL11A, ABL2, PAX8, IDH1, BCR, CCND3, GOPC, KIT, MITF, MYCN

Column: supp_btv529_Supplementary_Tables.xlsx-Table_S3-AAK1
Caption: Supplementary Data
Genes (486): EIF2AK4, PRKCA, GRK6, EPHA4, MAPK11, MAP3K4, EPHA6, CIT, GUCY2D, DCLK2, SRC, TAF1L, RPS6KB1, SGK1, STK4, ANKK1, LATS2, FGR, GUCY2F, STK33, STK38L, PRKACB, NPR2, DCLK3, PRKCQ, TSSK6, CDK11B, DYRK2, CDC7, MARK3, MUSK, PRKACG, CDK17, CAMK2G, PRKCH, PHKG2, ERBB4, CAMK1G, TEK, RPS6KA6, EPHB4, CLK4, ACVRL1, CDKL3, MAST2, NEK4, TWF2, BCKDK, EPHA7, ALPK3, DAPK3, GRK4, PIM2, KSR2, FER, OSR1, PKN2, SLK, RPS6KA3, NEK11, SNRK, GUCY2C, CDK12, LIMK2, ACVR1, FGFR1, BLK, ILK, PTK2, YES1, STRADB, TGFBR1, WNK1, FGFR2, CSNK2A1, GRK3, MAP3K21, MAP2K2, TAOK3, IRAK1, STK3, ALPK2, SCYL1, HIPK1, SGK3, MARK1, NEK9, PAK5, CDKL4, FLT3, ROR1, MAP3K8, SRPK1, LATS1, MAP3K14, PRKCI, UHMK1, MAPK8, MINK1, WNK3, PSKH2, IGF1R, CDK9, MASTL, NEK6, TIE1, EIF2AK2, MAP4K3, MAPK3, TRIM24, PRKACA, WNK2, TBCK, TAF1, EPHB1, TESK2, PTK2B, NLK, RET, CAMKK2, PDK1, PKN1, ABL2, RPS6KA1, SGK2, SMG1, AURKB, TRIB1, TGFBR2, MST1R, EPHA8, MAPK10, AURKA, PDK3, SYK, EGFR, TRPM7, MAPK4, LMTK1, MAP2K7, RAF1, CSNK1E, MAPKAPK5, AKT3, CDC42BPA, CSF1R, LTK, EIF2AK3, PINK1, STK39, MAP3K1, CDK3, CAMK2A, RPS6KL1, STK26, CHEK1, ACVR1B, NUAK2, MYO3A, ABL1, LCK, CDK6, PAK1, DYRK1B, MYLK3, MAST4, PKMYT1, IRAK4, BRAF, LRRK2, JAK1, CDK20, CAMKK1, TRIO, CAMK1, SCYL3, CLK3, MAP4K1, BRDT, FASTK, EPHA1, ATM, PRKAA2, MAPK6, SIK3, DDR2, MLKL, ROS1, MAP3K12, FGFR3, MAP2K4, PAK3, NEK2, TRIM33, NEK5, WHR1, MAP3K20, MAP3K10, PRKCB, GAK, BMPR1A, DCLK1, CSNK1D, MAP2K1, STK32C, CDK2, CILK1, JAK3, CSNK1G2, CSNK2A2, MKNK1, FLT1, CAMK4, BMPR1B, IRAK3, MATK, DDR1, MOS, VRK1, PRKDC, MYLK4, MYLK, PRKX, LMTK3, MAP2K3, ULK3, MAP2K6, ITK, STK11, STK40, FYN, RIOK1, DAPK1, EPHB2, AURKC, MAST1, PSKH1, PRKG2, MAP3K9, TTK, CASK, STK36, MAPK14, FES, PAK2, PRKG1, ERN1, MET, TBK1, BRD2, GRK1, MAPK7, TTBK1, ARAF, BUB1, PRKCG, MAP3K13, FLT4, SIK2, AKT1, TRIB2, MARK4, CDC42BPB, DYRK4, STK35, CLK2, EPHA3, GRK2, CDKL1, BUB1B, GSK3B, ADCK1, ACVR2B, TAOK1, CDK13, ACVR2A, ROCK2, RPS6KA4, PXK, CDK5, CDC42BPG, ADCK2, GSK3A, ALK, IRAK2, TRIM28, CDK4, ROR2, PASK, CDK16, HASPIN, RYK, AMHR2, TXK, PIM3, CSK, CLK1, NEK8, TRIB3, PDPK1, TP53RK, RPS6KA2, PNCK, STK10, MKNK2, HIPK3, ROCK1, OBSCN, FRK, TLK2, HSPB8, MAP3K5, STK31, PTK6, CDK14, HIPK4, NEK7, STK17B, RIPK4, NEK3, INSR, DYRK1A, CDK15, RNASEL, PRKCD, NEK10, MAP3K2, VRK3, SPEG, STK38, HUNK, HIPK2, TWF1, ULK2, WNK4, DSTYK, EPHB6, PIM1, NTRK1, PLK3, MAPK13, RPS6KB2, MAPK12, NTRK3, RPS6KA5, TRPM6, STK17A, SRMS, RIPK2, MTOR, PLK4, SRPK3, HCK, TEX14, MAST3, DAPK2, KDR, STYK1, MAP3K3, PIK3R4, PRP4K, MAP4K4, EPHA5, EIF2AK1, MAP3K7, TYK2, IKBKE, MAPK15, ACVR1C, KSR1, RIPK3, PRKD2, PRKAA1, ATR, INSRR, BRSK2, LYN, PDGFRA, CSNK1G1, DMPK, CHUK, CHEK2, PAK6, CAMK2D, PRKD1, PDK2, PRKCE, MYO3B, LIMK1, TTBK2, EPHA2, CDKL2, DYRK3, MAPK9, TEC, STK16, PDGFRB, MYLK2, PHKG1, NRBP1, CDK8, TYRO3, TNK1, KIT, PBK, FGFR4, PAK4, NPR1, NRBP2, MAP3K6, CSNK1G3, MAP3K11, BRSK1, ULK4, TSSK3, BRD4, SBK1, BMP2K, NEK1, CAMK2B, SCYL2, TTN, MAPK1, EPHA10, NUAK1, BMPR2, PDK4, CSNK1A1, CDKL5, PTK7, TRRAP, BTK, CDK18, NTRK2, MAP4K5, MAK, MERTK, WEE1, JAK2, GRK5, RIPK1, RIOK2, MELK, RIOK3, ERN2, STK25, LMTK2, MAPKAPK2, BRD3, CDK7, ADCK5, STK32B, MARK2, PRKD3, COQ8A, CAMK1D, ERBB3, TSSK2, EEF2K, BMX, AXL, VRK2, TNK2, ZAP70, AKT2, ULK1, MAPKAPK3, MAP4K2, PLK2, STK32A, EPHB3, MAP2K5, STK24, PRKCZ, TLK1, CDK10, TNIK, RPS6KC1, IKBKB, COQ8B, TSSK4, ERBB2, TESK1, PLK1, BCR, SRPK2

Column: supp_btv529_Supplementary_Tables.xlsx-Table_S6-Probe_Name
Caption: Supplementary Data
Genes (68): MSH6, KRT20, SMARCB1, HRAS, GRB2, AKAP8, CCNA2, NME1, VASP, VIL1, PTPN6, DSG1, MVP, CDKN2A, MCC, HSPA4, MSH2, XRCC6, GTF2B, ANXA1, RIPK1, PGR, CCNB1, PRSS8, ATXN2, ACVR2A, NCAM1, MAP2K1, CDK7, PRKCA, CDK6, ANXA2, KLK3, ANXA4, PRKCI, ENAH, CDK5, IRS1, HSPD1, ADNP, MLH1, AP2M1, KRT18, TGFB1I1, RNASEH2A, CRK, FN1, PTPN11, EZR, PRKCH, KRT8, ERBB2, CTTN, PCNA, KRT7, CDH3, GSK3B, TYR, FASLG, CTNNB1, KRT19, PRKCB, TRADD, ESR1, CDK4, TUBB, AKAP5, MAPK1

Column: supp_btv529_Supplementary_Tables.xlsx-Table_S6-symbol
Caption: Supplementary Data
Genes (88): CDK4, PARP1, KRT8, PRKCA, CASP2, CDK6, ESR1, FASLG, IRF9, MVP, CASP7, AP2M1, CTTN, TUBB2A, PTPN6, GRB2, RIPK1, CTNNB1, ERBB2, CDH2, PRKCH, CDK7, FN1, TGFB1I1, VIL1, PRKCB, MCM7, SMARCB1, EZR, VASP, XRCC6, RELA, ENAH, MAPK1, MSH2, CDH3, MLH1, TP53, RB1, MCC, CRK, GSK3B, IRS1, MSN, MGMT, CD46, PGR, PTPN11, NCAM1, ANXA2, KRT18, FADD, EP300, ANXA4, STAT5A, CCNA2, RNASEH2A, CDH1, PRKCI, ATXN2, MSH6, JAK1, DSG1, MAP2K1, KLK3, AKAP5, STAT6, PCNA, KRT7, GTF2B, KRT19, ADNP, CCNB1, MAP2K2, HRAS, PRSS8, STAT1, HSPA4, TYR, ACVR2A, CDK5, AKAP8, CDKN2A, KRT20, HSPD1, NME1, TRADD, ANXA1
